Source: Rummagene, which extracts columns of genes from supplementary tables. Genes are given as human symbols even where the study used another organism, and not in the table's order.

Genes (55): ALG13, ATXN3, BAP1, CYLD, JOSD2, OTUB1, OTUB2, OTUD1, OTUD4, OTUD5, OTUD6B, OTUD7B, PAN2, UCHL3, UCHL5, USP1, USP10, USP11, USP12, USP13, USP14, USP15, USP16, USP19, USP20, USP21, USP22, USP24, USP25, USP28, USP3, USP30, USP31, USP32, USP33, USP34, USP35, USP36, USP37, USP38, USP39, USP4, USP40, USP42, USP43, USP45, USP46, USP47, USP48, USP5, USP7, USP8, USP9X, VCPIP1, YOD1
Column: 44386_2026_92_MOESM2_ESM.xlsx-DUBS-Genes

Genes (50): ATXN3, BAP1, CYLD, JOSD2, OTUB1, OTUB2, OTUD1, OTUD4, OTUD5, OTUD6B, OTUD7B, UCHL3, UCHL5, USP1, USP10, USP11, USP12, USP13, USP14, USP15, USP16, USP19, USP20, USP22, USP24, USP25, USP28, USP3, USP30, USP31, USP32, USP33, USP34, USP35, USP36, USP37, USP38, USP39, USP4, USP40, USP42, USP43, USP46, USP47, USP48, USP5, USP7, USP8, USP9X, VCPIP1
Column: 44386_2026_92_MOESM3_ESM.xlsx-DUBS-Genes

Genes (2033): AACS, AAGAB, AAMP, AARS1, AASDHPPT, ABAT, ABCD3, ABCE1, ABCF1, ABCF2, ABCF3, ABHD10, ABHD11, ACAA2, ACACA, ACADSB, ACADVL, ACAT1, ACAT2, ACBD3, ACIN1, ACLY, ACO1, ACO2, ACOT13, ACOT7, ACOT9, ACP1, ACTA2, ACTBL2, ACTL6A, ACTN1, ACTN4, ACTR1A, ACTR1B, ACTR2, ACTR3, ADAR, ADH5, ADI1, ADISSP, ADK, ADPRS, ADRM1, ADSL, ADSS1, ADSS2, AGAP3, AGL, AGO2, AGR2, AGR3, AGTRAP, AHCY, AHNAK, AHSA1, AIFM1, AIMP1, AIMP2, AIP, AK1, AK3, AK4, AKAP1, AKAP8, AKAP8L, AKR1A1, AKR1B1, AKR1C2, AKR1C3, AKR7A2, AKT1, AKT2, ALAD, ALB, ALDH16A1, ALDH18A1, ALDH4A1, ALDH5A1, ALDH6A1, ALDH7A1, ALDH9A1, ALDOA, ALDOC, ALPL, ALYREF, AMPD2, ANK3, ANKFY1, ANKRD28, ANP32A, ANP32B, ANP32E, ANXA11, ANXA2, ANXA3, ANXA4, ANXA5, ANXA6, ANXA7, ANXA9, AP1B1, AP1G1, AP1M1, AP1M2, AP1S1, AP2A1, AP2A2, AP2B1, AP2M1, AP2S1, AP3B1, AP3M1, AP3S1, APEH, APEX1, API5, APPL1, APRT, ARCN1, ARF4, ARF5, ARF6, ARFGAP1, ARFGAP2, ARHGAP1, ARHGAP12, ARHGAP17, ARHGAP35, ARHGDIA, ARHGEF1, ARHGEF7, ARID1A, ARID2, ARIH1, ARL1, ARL2, ARL3, ARL6IP4, ARL8B, ARPC1A, ARPC1B, ARPC2, ARPC3, ARPC4, ARPC5, ARR3, ARRDC1, ASF1A, ASF1B, ASH2L, ASL, ASMTL, ASNS, ASS1, ATG13, ATG16L1, ATG3, ATG4B, ATG5, ATG7, ATIC, ATL3, ATP1A1, ATP1A3, ATP1B1, ATP2A2, ATP2B1, ATP5F1A, ATP5F1B, ATP5F1C, ATP6V0D1, ATP6V1A, ATP6V1B2, ATP6V1C1, ATP6V1E1, ATP6V1H, ATPAF1, ATPAF2, ATXN10, ATXN2L, ATXN3, ATXN7L3B, AVL9, B2M, BABAM2, BAG3, BAG4, BAG6, BAP1, BAX, BCAP31, BCAS3, BCKDHA, BCLAF1, BIRC6, BLMH, BLVRA, BLVRB, BOLA2, BPNT1, BRCC3, BRK1, BTD, BUB3, BUD31, BZW1, BZW2, C1QBP, C1orf226, C5orf22, C8orf82, CA12, CA2, CAB39, CACYBP, CAD, CALCOCO2, CALML5, CALR, CALU, CAND1, CANX, CAP1, CAP2, CAPG, CAPN1, CAPN2, CAPN7, CAPNS1, CAPZA1, CAPZA2, CAPZB, CARHSP1, CARM1, CARNMT1, CARS1, CASP14, CASP6, CASP7, CASTOR2, CAT, CBR1, CBS, CBX3, CC2D1A, CCAR1, CCAR2, CCDC17, CCDC25, CCDC47, CCDC6, CCNT1, CCS, CCT2, CCT3, CCT4, CCT5, CCT6A, CCT7, CCT8, CD44, CD47, CDC37, CDC40, CDC42, CDC42BPB, CDC45, CDC5L, CDH1, CDK1, CDK2, CDK4, CDK5, CDKN1A, CERT1, CFAP20, CFL1, CGN, CHID1, CHLSN, CHORDC1, CIAO1, CIAPIN1, CLIC1, CLIC3, CLIC4, CLNS1A, CLP1, CLPX, CLTA, CLTC, CLUH, CMBL, CMPK1, CMTR1, CNDP2, CNOT1, CNOT6, CNP, CNPY2, COASY, COG4, COG5, COG6, COG7, COLGALT1, COMMD2, COPA, COPB1, COPB2, COPE, COPG1, COPG2, COPS2, COPS3, COPS4, COPS5, COPS6, COPZ1, CORO1B, CORO1C, CORO7, COTL1, CP, CPNE1, CPNE3, CPSF1, CPSF7, CPT2, CRABP1, CRABP2, CREG1, CRIP2, CRYBG3, CRYL1, CRYZ, CS, CSDE1, CSE1L, CSK, CSNK1A1, CSNK2A1, CSNK2A2, CSNK2B, CSRP1, CSTA, CSTB, CSTF1, CTBP1, CTBP2, CTCF, CTNNA1, CTNNBL1, CTNND1, CTPS1, CTPS2, CTSB, CTSC, CTSD, CTSZ, CTTN, CUL1, CUL2, CUL3, CUL4A, CUL4B, CWF19L1, CXorf38, CYB5R1, CYB5R3, CYC1, CYCS, CYFIP1, CYFIP2, CYLD, CYRIB, DAP3, DARS1, DARS2, DAZAP1, DBN1, DBNL, DBR1, DCAF11, DCAF7, DCD, DCK, DCLK1, DCPH1, DCPS, DCTD, DCTN1, DCTN3, DCTN4, DCTN5, DCTPP1, DCXR, DDB1, DDI2, DDOST, DDX1, DDX17, DDX20, DDX39A, DDX39B, DDX3X, DDX42, DDX5, DDX6, DECR1, DEPTOR, DFFA, DHFR, DHRS4, DHTKD1, DHX15, DHX36, DHX40, DHX9, DIABLO, DIAPH1, DIP2B, DIS3, DLAT, DLD, DLST, DNAAF5, DNAJA1, DNAJA2, DNAJA3, DNAJB1, DNAJB11, DNAJB6, DNAJC2, DNAJC7, DNASE1, DNM1L, DNM2, DNM3, DNMT1, DNPEP, DNPH1, DPCD, DPM1, DPP3, DPP7, DPP9, DPYSL2, DRG1, DRG2, DSC1, DSG1, DSP, DSTN, DTD1, DTWD1, DTYMK, DYNC1H1, DYNC1I2, DYNC1LI1, DYNC1LI2, DYNLL1, DZIP3, ECHS1, ECI1, ECPAS, EDC4, EEA1, EEF1A2, EEF1B2, EEF1D, EEF1G, EEF2, EEF2K, EEIG2, EFL1, EFTUD2, EGR2, EHD1, EIF2A, EIF2AK2, EIF2B3, EIF2B5, EIF2S1, EIF2S2, EIF2S3, EIF3A, EIF3B, EIF3D, EIF3E, EIF3F, EIF3G, EIF3H, EIF3I, EIF3K, EIF3L, EIF3M, EIF4A1, EIF4A2, EIF4A3, EIF4B, EIF4E, EIF4G1, EIF4G2, EIF4H, EIF5, EIF5A, EIF6, EIPR1, ELAC2, ELAPOR1, ELAVL1, ELOB, ELOC, ELP1, ELP2, ELP3, EML2, EML4, EML5, EML6, ENO1, ENO3, ENOPH1, EPB41L2, EPHX1, EPM2AIP1, EPPK1, EPRS1, EPS15L1, EPS8L2, ERAP1, ERC1, ERCC6, ERGIC2, ERH, ERI3, ERO1A, ERP29, ERP44, ESD, ESYT1, ESYT2, ETF1, ETFA, ETFB, EVPL, EXOC2, EXOC3, EXOC4, EXOC5, EXOSC10, EXOSC4, EXOSC7, EZR, FABP5, FADD, FAF2, FAH, FAHD1, FAM120A, FAM124B, FAM91A1, FARSA, FARSB, FASN, FASTKD4, FAU, FBP1, FBP2, FBXO21, FBXO22, FCSK, FDPS, FDXR, FEN1, FERMT2, FGB, FH, FIS1, FKBP15, FKBP1A, FKBP3, FKBP4, FKBP5, FLG, FLG2, FLII, FLNA, FLNB, FN3KRP, FRK, FRMD3, FSCN1, FTH1, FTL, FTO, FUBP1, FUBP3, FUCA1, FUT8, FXR1, G3BP1, G6PD, GAA, GABARAPL2, GALE, GALK1, GALNT7, GAN, GANAB, GAPDH, GAPVD1, GARS1, GART, GBA1, GBE1, GCA, GCAT, GCLC, GCN1, GDI1, GDI2, GEMIN5, GET3, GET4, GFM1, GFPT1, GFUS, GGCT, GIPC1, GJB6, GLA, GLB1, GLO1, GLOD4, GLRX3, GLS, GLUD1, GLUL, GMDS, GMFB, GMPPA, GMPPB, GMPR2, GMPS, GNA13, GNAI3, GNAO1, GNAS, GNB2, GNL1, GNS, GOLGA4, GOLPH3, GOPC, GOT1, GOT2, GPBP1, GPD1L, GPI, GPKOW, GPS1, GPT2, GRB2, GREB1, GRHPR, GRSF1, GRWD1, GSK3B, GSN, GSPT1, GSR, GSS, GSTK1, GSTM3, GSTO1, GSTP1, GTF2I, GTF3C3, GTF3C5, GTPBP4, GUSB, GYS1, H1-10, H3-7, H4C1, HACD3, HADH, HADHA, HADHB, HAGH, HAPLN1, HARS1, HAX1, HBS1L, HCFC1, HDAC1, HDAC2, HDDC2, HDHD3, HDHD5, HDLBP, HEATR6, HEBP1, HECTD1, HECW2, HERC4, HEXA, HEXB, HGS, HIF1AN, HIKESHI, HINT1, HIP1R, HK1, HK2, HLA-A, HLA-C, HMBS, HMCES, HMGB1, HMGB2, HMGCS1, HNRNPA0, HNRNPA1, HNRNPA2B1, HNRNPA3, HNRNPAB, HNRNPC, HNRNPD, HNRNPDL, HNRNPF, HNRNPH1, HNRNPH2, HNRNPH3, HNRNPK, HNRNPL, HNRNPLL, HNRNPM, HNRNPR, HNRNPU, HNRNPUL1, HNRNPUL2, HP, HPRT1, HPX, HRNR, HSD17B10, HSD17B4, HSDL2, HSP90AA1, HSP90AB1, HSP90B1, HSPA14, HSPA4, HSPA5, HSPA8, HSPA9, HSPB1, HSPD1, HSPE1, HSPH1, HTATSF1, HUWE1, HYDIN, HYOU1, IARS1, IARS2, IDE, IDH1, IDH2, IDH3A, IDH3B, IDI1, IFT25, ILF2, ILF3, ILKAP, IMPA1, IMPDH2, INF2, INPP4B, INPP5B, INPP5K, INPPL1, IPO11, IPO4, IPO5, IPO7, IPO9, IQGAP1, IREB2, IRF2BP1, IRF2BP2, IRF2BPL, IRF3, IRGQ, IRS1, ISG15, ISOC1, IST1, ISYNA1, ITIH4, ITPA, ITPK1, IVD, JOSD2, JUP, KARS1, KATNAL2, KBTBD4, KDELR2, KDM1A, KDM3B, KEAP1, KHDRBS1, KHSRP, KIF21A, KIF5B, KLC1, KLC2, KPNA2, KPNA3, KPNA4, KPNB1, KPRP, KRT1, KRT10, KRT14, KRT16, KRT17, KRT18, KRT19, KRT2, KRT4, KRT5, KRT6A, KRT6B, KRT78, KRT8, KRT9, KYNU, LAMP2, LANCL1, LAP3, LARP1, LARP7, LARS1, LASP1, LCMT1, LCT, LDHA, LDHB, LEO1, LGALS1, LGALS3, LGALS3BP, LGALS7, LGALS8, LLGL1, LLGL2, LMAN1, LMAN2, LMNA, LMNB1, LMNB2, LONP1, LPCAT1, LPP, LRBA, LRGUK, LRPAP1, LRPPRC, LRRC40, LRRC47, LRRC58, LRRC59, LRSAM1, LSM12, LSM14B, LSM8, LSS, LTA4H, LTF, LXN, LYPLA1, LYPLA2, LYPLAL1, M6PR, MACROH2A1, MAD1L1, MAD2L1, MAGED2, MAN2C1, MAP2K1, MAP2K2, MAP3K4, MAP4, MAPK1, MAPK14, MAPK3, MAPRE1, MAPT, MARS1, MAT2A, MAT2B, MATR3, MAVS, MBNL1, MBOAT7, MBP, MCCC1, MCCC2, MCM2, MCM3, MCM4, MCM5, MCM6, MCM7, MCMBP, MDH1, MDH2, ME1, MEAK7, MECR, MEMO1, MEPCE, MESD, METAP1, METAP2, METTL13, METTL26, METTL2B, MGME1, MGMT, MGST1, MICAL3, MIPEP, MLPH, MLST8, MLYCD, MMAB, MMS19, MMUT, MOCS3, MOGS, MON2, MORC3, MOV10, MPI, MPST, MRE11, MRI1, MRPL13, MRPL15, MRPL19, MRPL2, MRPL3, MRPL38, MRPL39, MRPL4, MRPL45, MRPL47, MRPS10, MRPS11, MRPS16, MRPS17, MRPS34, MRPS5, MRPS7, MRPS9, MRTO4, MSH2, MSH6, MSI2, MSRA, MSTO1, MT-CO2, MTA2, MTHFD1, MTHFD2, MTOR, MTPN, MVD, MVK, MVP, MYDGF, MYEF2, MYG1, MYH10, MYH14, MYH9, MYL6, MYO1B, MYO1C, MYO1E, MYO5A, MYO6, MYOF, NAA10, NAA15, NAA20, NAA25, NAA50, NAB2, NACA, NADSYN1, NAE1, NAGK, NAGLU, NAMPT, NANS, NAP1L1, NAP1L4, NAPA, NARS1, NARS2, NASP, NAT1, NAXE, NCAPG, NCAPH, NCBP1, NCBP2, NCKAP1, NDRG1, NDRG3, NDUFS1, NDUFV1, NECAP2, NEDD4, NEDD8, NELFB, NELFCD, NEU1, NFKB1, NFS1, NHERF1, NHLRC2, NIBAN2, NIF3L1, NIPSNAP1, NIPSNAP3A, NIT1, NIT2, NLE1, NLN, NMD3, NME1, NME2, NMI, NMRAL1, NMT1, NONO, NOS1AP, NOSIP, NPEPL1, NPEPPS, NPHS2, NPLOC4, NPM1, NPM3, NQO1, NR2C2AP, NRAS, NRBP1, NRDC, NSDHL, NSF, NSUN2, NT5C, NT5C2, NT5DC1, NT5DC2, NT5DC3, NTAN1, NTAQ1, NTMT1, NUBP1, NUBP2, NUCLEOLIN, NUDC, NUDCD1, NUDT1, NUDT14, NUDT2, NUDT21, NUDT3, NUDT5, NUMA1, NUP214, NUP37, NUP43, NUP62, NUP85, NUP93, NUTF2, NXF1, OAT, OCRL, ODR4, OGA, OGDH, OGFOD1, OGFR, OGT, OLA1, OLFML3, OPA1, OSBP, OSBPL9, OSGEP, OSTF1, OTUB1, OTUB2, OTUD1, OTUD3, OTUD4, OTUD5, OTUD6B, OTUD7B, OVCA2, OXCT1, OXSR1, P4HA1, P4HA2, P4HB, PA2G4, PAAF1, PABPC1, PABPC4, PACS1, PACSIN2, PAF1, PAFAH1B1, PAFAH1B2, PAFAH1B3, PAGE4, PAICS, PAIP1, PAK2, PAK4, PAPOLA, PAPSS1, PAPSS2, PARD6B, PARK7, PARN, PC, PCBD1, PCBP1, PCBP2, PCCA, PCK2, PCMT1, PCNA, PCNP, PCYT2, PDCD6, PDCD6IP, PDCL, PDCL3, PDE12, PDHA1, PDHB, PDIA3, PDIA4, PDIA6, PDLIM5, PDPR, PDXDC1, PDXK, PEBP1, PEF1, PELP1, PFAS, PFKL, PFKM, PFKP, PFN1, PFN2, PGAM1, PGD, PGK1, PGM2, PGM3, PGP, PGPEP1, PGRMC1, PHB1, PHB2, PHF5A, PHGDH, PHKG2, PHLDA1, PHPT1, PIK3R1, PIN1, PIP4K2A, PIP4K2B, PIP4K2C, PITPNB, PITRM1, PKM, PLAA, PLBD2, PLCG1, PLCG2, PLD4, PLEC, PLEKHF2, PLOD1, PLOD2, PLOD3, PLP1, PLS1, PMM2, PMPCA, PMPCB, PMVK, PNN, PNP, PNPO, PNPT1, POF1B, POFUT1, POLA2, POLD1, POLD2, POLDIP2, POLR2A, POLR2B, POLR2C, POLR2G, POLR2H, POLR2I, POR, PPA1, PPA2, PPAT, PPCS, PPFIA1, PPIA, PPIB, PPIC, PPID, PPIH, PPIL4, PPL, PPM1A, PPM1G, PPME1, PPP1CA, PPP1CB, PPP1CC, PPP1R12A, PPP1R3D, PPP1R7, PPP1R9B, PPP2R1A, PPP2R2A, PPP2R5E, PPP3CA, PPP4C, PPP4R3A, PPP5C, PPP6C, PPP6R3, PPWD1, PRDX1, PRDX2, PRDX3, PRDX4, PRDX5, PRDX6, PREB, PREP, PREX1, PRIM2, PRKAA1, PRKACA, PRKAG1, PRKAR1A, PRKAR2A, PRKCD, PRKCI, PRKCSH, PRKD2, PRKDC, PRKRA, PRMT1, PRMT5, PRMT6, PRMT7, PRPF19, PRPF3, PRPF31, PRPF4, PRPF40A, PRPF6, PRPF8, PRPS1, PRPS2, PRPSAP1, PRPSAP2, PRRC1, PRSS1, PRSS3, PRUNE1, PSAT1, PSMA1, PSMA2, PSMA3, PSMA4, PSMA5, PSMA6, PSMA7, PSMB1, PSMB2, PSMB3, PSMB4, PSMB5, PSMB6, PSMB7, PSMC1, PSMC2, PSMC3, PSMC4, PSMC5, PSMC6, PSMD1, PSMD10, PSMD11, PSMD12, PSMD13, PSMD14, PSMD2, PSMD3, PSMD4, PSMD5, PSMD6, PSMD7, PSMD8, PSMD9, PSME1, PSME2, PSME3, PSMF1, PSMG1, PSMG2, PTBP1, PTBP3, PTGES3, PTGR1, PTMA, PTPA, PTPN1, PTPN11, PTPN12, PTPN2, PTPN23, PTPN6, PTPRF, PUF60, PURA, PURB, PWP1, PXN, PYCR1, PYCR3, PYGB, PYGL, QARS1, QNG1, RAB10, RAB11FIP1, RAB13, RAB14, RAB18, RAB1A, RAB1B, RAB21, RAB25, RAB2A, RAB31, RAB33B, RAB35, RAB5A, RAB5B, RAB5C, RAB6A, RAB7A, RAB8A, RABGAP1, RABGGTA, RABIF, RABL3, RABL6, RACK1, RAD1, RAD23A, RAD23B, RAD50, RAE1, RALA, RALB, RALY, RAN, RANBP1, RANBP2, RANGAP1, RAP1A, RAP1GDS1, RAP2B, RAP2C, RAPH1, RARS1, RBBP4, RBBP5, RBBP7, RBM12, RBM12B, RBM14, RBM25, RBM3, RBM42, RBM47, RBM8A, RBMX, RCC1, RCC2, RCN2, RCOR1, RDX, RECQL, RECQL5, REL, RELA, RFC2, RFC3, RHEB, RHOA, RIC8A, RIPK1, RLIG1, RNASEH2A, RNF114, RNF20, RNGTT, RNH1, RNMT, RNPEP, RNPS1, RO60, ROCK2, RPA1, RPA3, RPAP3, RPL10, RPL10A, RPL11, RPL12, RPL13, RPL13A, RPL14, RPL15, RPL17, RPL18, RPL18A, RPL19, RPL21, RPL22, RPL23, RPL23A, RPL24, RPL27, RPL27A, RPL28, RPL29, RPL3, RPL31, RPL32, RPL34, RPL35A, RPL36A, RPL36AL, RPL37A, RPL4, RPL5, RPL6, RPL7, RPL7A, RPL8, RPL9, RPLP0, RPLP1, RPN1, RPN2, RPP40, RPRD1B, RPS10, RPS11, RPS12, RPS13, RPS14, RPS15, RPS15A, RPS16, RPS17, RPS18, RPS19, RPS2, RPS20, RPS23, RPS24, RPS25, RPS27, RPS27L, RPS28, RPS29, RPS3, RPS3A, RPS4X, RPS5, RPS6, RPS6KA3, RPS6KB1, RPS7, RPS8, RPS9, RPSA, RRBP1, RRM1, RRM2, RTCB, RTF2, RTN3, RTN4, RTRAF, RUVBL1, RUVBL2, S100A11, S100A7, S100A8, S100A9, SAE1, SAFB, SAFB2, SAMHD1, SAMM50, SAP18, SAR1B, SARS1, SARS2, SART3, SBDS, SCAMP2, SCAMP3, SCAMP4, SCCPDH, SCFD1, SCPEP1, SCRIB, SCRN1, SCRN2, SCYL1, SDF2, SDF2L1, SDHA, SDSL, SEC11A, SEC13, SEC16A, SEC22B, SEC23A, SEC23B, SEC23IP, SEC24A, SEC24B, SEC24C, SEC31A, SEH1L, SELENBP1, SEPHS1, SEPHS2, SEPTIN11, SEPTIN2, SEPTIN7, SEPTIN8, SEPTIN9, SERBP1, SERPINB1, SERPINB3, SERPINB6, SERPINH1, SET, SETD3, SETD7, SETDB1, SF3A1, SF3A3, SF3B1, SF3B2, SF3B3, SF3B4, SFN, SFPQ, SFXN1, SFXN3, SH3BGRL, SH3GL1, SH3GLB2, SHC1, SHMT1, SHMT2, SHPK, SHROOM4, SIN3A, SKIC8, SKP1, SLC1A5, SLC25A24, SLC25A3, SLC25A5, SLC2A1, SLC38A1, SLC3A2, SLIRP, SLTM, SMAD4, SMAP1, SMARCC2, SMARCD2, SMC1A, SMC2, SMC3, SMC4, SMG8, SMS, SMU1, SND1, SNRNP200, SNRNP40, SNRNP70, SNRPA1, SNRPD1, SNRPD2, SNRPD3, SNRPF, SNU13, SNX1, SNX12, SNX17, SNX2, SNX27, SNX3, SNX4, SNX5, SNX6, SOD1, SON, SORD, SPAG9, SPC25, SPCS2, SPCS3, SPG21, SPR, SPRYD4, SPRYD7, SPTAN1, SPTBN1, SPTBN2, SPTLC1, SQOR, SRC, SRGAP2, SRI, SRM, SRP14, SRP19, SRP54, SRP68, SRP72, SRPK2, SRRM1, SRRM2, SRRT, SRSF1, SRSF10, SRSF2, SRSF3, SRSF4, SRSF5, SRSF6, SRSF7, SRSF9, SSB, SSBP1, SSH3, SSR4, SSRP1, SSU72, STAM, STARD10, STAT1, STAT2, STAT3, STAU1, STAU2, STIP1, STK26, STK38, STK39, STMN1, STRAP, STRBP, STRN, STRN3, STRN4, STT3A, STUB1, STXBP2, STXBP3, SUCLA2, SUCLG1, SUCLG2, SUGT1, SULF2, SULT2B1, SUMO1, SUMO2, SUPT5H, SUPT6H, SURF4, SVIL, SYMPK, SYNCRIP, SYNE1, SYPL1, TACO1, TAF15, TAGLN2, TALDO1, TANC2, TAOK1, TAOK2, TARDBP, TARS1, TARS2, TATDN1, TBC1D15, TBC1D23, TBC1D9, TBC1D9B, TBCB, TBCC, TBCD, TBCE, TBL1XR1, TCAF1, TCEA1, TCERG1, TCF25, TCP1, TDG, TECR, TES, TF, TFG, TFRC, THNSL1, THOC3, THOC6, THOC7, THOP1, THRAP3, THUMPD1, THUMPD3, THY1, TIA1, TIAL1, TIGAR, TIMM44, TIPRL, TKFC, TKT, TLE3, TLK2, TLN1, TM9SF1, TM9SF2, TM9SF3, TM9SF4, TMED10, TMED2, TMED3, TMED4, TMED5, TMED9, TMEM205, TMEM61, TMOD3, TMPO, TNPO1, TNPO3, TOLLIP, TOMM40, TP53RK, TPD52L1, TPI1, TPM3, TPM4, TPMT, TPP1, TPP2, TPT1, TRA2A, TRA2B, TRADD, TRAF2, TRAFD1, TRAP1, TRIM16, TRIM23, TRIM25, TRIM26, TRIM28, TRIM33, TRIP13, TRIP6, TRMT10C, TRMT112, TRMT5, TRNT1, TSC22D2, TSEN34, TSFM, TSG101, TSLIG3B, TSN, TST, TTC39A, TTC9C, TTLL12, TTN, TUBA1A, TUBA3E, TUBA4A, TUBA4B, TUBB, TUBB2A, TUBB2B, TUBB3, TUBB4B, TUBB6, TUBG1, TUBG2, TUBGCP2, TUFM, TUT4, TWF1, TWF2, TXLNA, TXN, TXNDC17, TXNDC5, TXNL1, TXNRD1, TYMS, U2AF1, U2AF2, UACA, UBA1, UBA2, UBA6, UBE2G1, UBE2I, UBE2K, UBE2L3, UBE2M, UBE2N, UBE2O, UBE2V1, UBE2Z, UBE3A, UBE3C, UBE4A, UBE4B, UBR4, UBR5, UBR7, UBXN1, UBXN7, UCHL3, UCHL5, UCK2, UFC1, UFD1, UFL1, UGDH, UGGT1, UGP2, UMPS, UNC45A, UNG, UPF1, UPF2, UQCRC1, UQCRC2, UQCRFS1, USO1, USP1, USP10, USP11, USP12, USP13, USP14, USP15, USP16, USP19, USP20, USP22, USP24, USP25, USP28, USP3, USP30, USP32, USP33, USP34, USP35, USP38, USP4, USP40, USP42, USP46, USP47, USP48, USP5, USP6, USP7, USP8, USP9X, USP9Y, VAC14, VAPA, VARS1, VASP, VAT1, VAV2, VBP1, VCL, VCP, VCPIP1, VDAC1, VDAC2, VDAC3, VIPAS39, VMP1, VPS26A, VPS26B, VPS29, VPS33A, VPS33B, VPS35, VPS36, VPS45, VPS4A, WARS1, WASHC4, WASL, WBP2, WDFY1, WDHD1, WDR1, WDR11, WDR12, WDR13, WDR18, WDR26, WDR37, WDR4, WDR44, WDR45B, WDR5, WDR55, WDR73, WDR77, WDR82, WFS1, WNK1, WRNIP1, XIRP2, XPNPEP1, XPO1, XPO4, XPO7, XPOT, XRCC5, XRCC6, XRN2, YARS1, YBX1, YBX2, YBX3, YIPF5, YKT6, YTHDF2, YWHAB, YWHAE, YWHAG, YWHAH, YWHAQ, YWHAZ, YY1, ZC2HC1A, ZC3H18, ZC3HAV1, ZC3HC1, ZCCHC8, ZFP36L2, ZNF185, ZNF207, ZNF326, ZNF853, ZNRD2, ZPR1, ZRANB2, ZW10, ZYX
Column: 44386_2026_92_MOESM6_ESM.xlsx-DIANN_PA_PR619-Genes

Genes (48): ATXN3, BAP1, CYLD, JOSD2, OTUB1, OTUB2, OTUD1, OTUD3, OTUD4, OTUD5, OTUD6B, OTUD7B, UCHL3, UCHL5, USP1, USP10, USP11, USP12, USP13, USP14, USP15, USP16, USP19, USP20, USP22, USP24, USP25, USP28, USP3, USP30, USP32, USP33, USP34, USP35, USP38, USP4, USP40, USP42, USP46, USP47, USP48, USP5, USP6, USP7, USP8, USP9X, USP9Y, VCPIP1
Column: 44386_2026_92_MOESM6_ESM.xlsx-DIANN_PA_PR619_DUBs-Genes

Paper: PMC13710844 (part 1 of 5)
